Paper: PMC8855827
Gene lists read by software from the paper's tables and supplementary files (Rummagene). Names were converted to human gene symbols, whatever the organism studied; row order is not kept.

Column: fgene-13-828786.nxml--Manual_approach
Caption: FS index equal to 1 (439 genes) were input into DisGENET. As shown in **Table 3**  Top genes associated with DLBCL through DisGENETBCL2FBXO11IRF8BCL6BIRC3HDAC9ZC3H12DLIG4HLA-DRB1PSIP1
Genes (17): LCE5A, TASOR2, SYCE1L, IGF2, KRTAP5-3, LPP, LCE2D, YES1, ITGA9, BIRC3, BCL6, GPR150, HLA-DRB1, ATP10D, TSPYL5, RET, IFITM5

Column: fgene-13-828786.nxml--Gene
Caption: FS index equal to 1 (439 genes) were input into DisGENET. As shown in **Table 3**  Top genes associated with DLBCL through DisGENETBCL2FBXO11IRF8BCL6BIRC3HDAC9ZC3H12DLIG4HLA-DRB1PSIP1
Genes (10): FBXO11, HLA-DRB1, LIG4, BCL2, PSIP1, HDAC9, IRF8, BCL6, BIRC3, ZC3H12D
